Paper: PMC4857423
Source: Rummagene, which extracts columns of genes from supplementary tables. Genes are given as human symbols even where the study used another organism, and not in the table's order.

Column: 12967_2016_Article_878.nxml--Gene
Caption: The cancer hotspot panel v**2**  Somatic mutations detected by the cancer hotspot panel v2 in CRCTP53APCKRASPIK3CAPTENSMAD4EGFRFBXW7BRAFRB1RETATMNOTCH1STK11KITKDRCDH1PTPN11ERBB2SMOCTNNB1VHLCDKN2AFLT3IDH2FGFR3MPLPDGFRANRASMETMLH1HRASJAK3AKT1ERBB4SMARCB1ABL1
Genes (37): ABL1 AKT1 APC ATM BRAF CDH1 CDKN2A CTNNB1 EGFR ERBB2 ERBB4 FBXW7 FGFR3 FLT3 HRAS IDH2 JAK3 KDR KIT KRAS MET MLH1 MPL NOTCH1 NRAS PDGFRA PIK3CA PTEN PTPN11 RB1 RET SMAD4 SMARCB1 SMO STK11 TP53 VHL
